Paper: PMC6675895
Gene lists read by software from the paper's tables and supplementary files (Rummagene). Names were converted to human gene symbols, whatever the organism studied; row order is not kept.

Column: JVI.00595-19-s0003.xlsx-Downregulation-Unnamed_1
Caption: Supplemental file 5
Genes (192): A2M AASDH ABCF1 ABI3BP ABTB2 ACKR3 ACTN4 ADAT3 ADGRG1 AGFG2 AGTRAP ANGPTL4 ANTXR1 APOB APP AREG BIRC3 BNIP3 BRD10 C14orf119 C3 C6orf89 CAMK2N1 CCN2 CCND2 CCNI CDHR1 CDR2 CEACAM5 CERCAM CFB CHRD CLEC18A CLMB CNBP COL6A1 CRIPT CRNN CST3 CYB5B CYBA CYS1 CYSRT1 DBNL DEPTOR DHRS2 DUSP6 DUSP7 DYNLT1 EBP EEF1D EIF4E2 EIF4EBP1 ELF4 ENPP5 EPHA1 ETNK1 EVA1B EVC FAM120A FAM89B FGB FILIP1 FKBP1B FNIP2 FTH1 FXYD2 GDF15 GDF5 GNA15 GOLGA4 GTPBP3 GUCY1B1 H1-2 HACD2 HBB HMGCS2 HMGN2 HOMER2 HOPX HPGD IFRD1 IGFBP3 IGFBP5 IL1B ILRUN ITGB1 ITM2B ITM2C LAPTM4A LOX LRP10 LRP1B LTBP3 MAP2K5 MAP4 MAST3 MCL1 MDM2 MKNK2 MLPH MT1A MT1E MT1F MT1H MT1M MT1X MYO15A NAP1L1 NAV2 NCOA4 OAF OLFML2A OPA3 PALM3 PALMD PCDHGB7 PDGFC PDK2 PDZK1IP1 PDZRN3 PER2 PHLDA3 PHYHIPL PIP4P2 PJA1 PJA2 PLAU PNMA1 PPM1K PPP1R3B PTGS2 PVR RAB36 RNF10 RPAP2 RPTN SAA1 SALL1 SBSN SECISBP2 SENP2 SERF2 SERPINA1 SET SLC34A2 SLC35F5 SLC39A14 SLC3A1 SLC43A2 SPARC SPINK5 SPON1 SPP1 SPRR1A SPRR1B SULF2 TCIM TFCP2L1 TFPI2 TGFBI TGFBR2 TIMM17A TIMP1 TLE5 TMPPE TNFRSF11B TNFRSF6B TNFSF10 TPD52L2 TPRG1L TRAPPC2 TRIM29 TRPC4AP TWNK TXNIP TYRO3 UPK3A UPK3BL1 VAV3 VCAN VMA12 VSIR WDR55 ZBTB6 ZFAND5 ZFAND6 ZMAT3 ZNF185 ZNF207 ZNF22 ZNF395

Column: JVI.00595-19-s0003.xlsx-Upregulation-Unnamed_1
Caption: Supplemental file 5
Genes (261): ABCB1 AFDN ALDH5A1 ANLN APEX2 ARFGAP3 ARFGEF3 ARHGAP11A ARHGAP19 ARHGAP23 ARL13B ARL6IP6 ARSL ASPM ASRGL1 ATAD2 ATRAID AURKA AURKB BACC1 BARD1 BCHE BIRC5 BLM BRCA1 BRD10 BTG3 BUB1 BUB1B C4B C6 C9orf40 CACHD1 CAMKMT CASP8AP2 CBX2 CCNA2 CCNB1 CCNB2 CCNE2 CDC20 CDC6 CDCA2 CDCA3 CDCA5 CDCA8 CDK1 CDK2 CENPE CENPF CENPH CENPK CENPU CEP55 CEP72 CEP78 CHAF1A CHAF1B CHEK1 CIP2A CIT CKAP2 CKAP2L CKS1B CLK3 CLSPN DBF4 DHFR DIAPH3 DIPK2A DLGAP5 DNMT1 DONSON DSC2 DTL ECT2 EGR1 ESCO2 ESPL1 EXO1 EZH2 FADS2 FAM111B FAM114A1 FANCD2 FANCI FBXO5 FEN1 FIGNL1 FOS FOXM1 FST GALNT7 GHDC GINS1 GINS2 GINS3 GINS4 GMNN GNB5 GPATCH11 GPRASP1 GTSE1 H1-1 H1-2 H1-4 H3C15 HAT1 HELLS HLA-B HMGCS1 HMMR HOXA10 HOXC10 IFNGR1 IFRD1 INCENP IRS2 JUN KDM4A KIAA0753 KIF11 KIF14 KIF18A KIF18B KIF20A KIF20B KIF22 KIF23 KIF2C KIF4A KIFC1 KNL1 KNSTRN KPNA2 LIG1 LZTS3 MAD2L1 MAP4 MASTL MCM10 MCM2 MCM3 MCM6 MCM8 MGMT MIER3 MIS18A MIS18BP1 MKI67 MND1 MRPL35 MTBP MTFR2 NCAPG NCAPG2 NCAPH NCAPH2 NDC80 NDRG2 NET1 NPAT NRGN NTAQ1 NUDCD2 NUF2 NUSAP1 OXTR PBK PCLAF PIMREG PLK1 POFUT4 POLA1 POLA2 PON2 PRC1 PRDM15 PRIM1 PRIM2 PRKD3 PRR11 PSMC3IP PTTG1 RACGAP1 RAD1 RAD51AP1 RAD51C RAD54B RAD54L RBBP8 RECQL4 RELCH RFC3 RMI1 RRM1 RRM2 RXRA SACK1D SALL2 SASS6 SC5D SENP1 SGO2 SHCBP1 SKA1 SKA3 SKI SKP2 SLC1A4 SLC2A2 SLFN11 SMARCAD1 SMARCD1 SMC2 SMC4 SNCG SPAG5 SPC24 SPC25 SPDL1 SSX2IP ST3GAL1 STARD4 SULT2B1 SUV39H1 TACC3 TASP1 TEX30 TICRR TIMELESS TIPIN TK1 TMEM256 TMEM40 TONSL TOP2A TOPBP1 TP53 TPX2 TRAF3IP2 TRIB3 TTK UBE2C UBE2S UBE2T UGT2A3 UPK3A UVRAG WDHD1 WDR76 WEE1 WNK4 XPOT YIF1B ZDHHC2 ZDHHC3 ZNF184 ZNF217 ZNF414 ZWINT

Column: JVI.00595-19-s0002.xlsx-Innate_Immunity-Unnamed_1
Caption: Supplemental file 5
Genes (131): ADARB1 AKAP8 ANKRD17 ANXA1 APOBEC3C APOBEC3G ARG2 AXL BST2 C1QBP C1RL C3 C4B C6 CACTIN CASP4 CD14 CD46 CD55 CFH CGAS CLU CNPY3 CRCP DAB2IP DDX3X DDX60 DHX9 DTX3L ECSIT EIF2AK2 F2RL1 FADD FGB GATA3 HAVCR2 HEXIM1 HMGB1 HMGB2 HMGB3 IFI16 IFIH1 IFIT1 IFIT2 IFIT3 IFIT5 IFITM3 IL1RAP INAVA IRAK1 IRAK4 IRF3 IRF5 ISG15 ISG20 ITCH JAK2 LGALS3 LGR4 LYN MAP3K5 MAP4K2 MAVS MIF MR1 MST1R MX1 NLRP1 NLRP2 NLRX1 NONO NR1H4 OAS1 OAS2 OAS3 OPTN OTULIN PARP14 PARP9 PCBP2 PML POLR3A POLR3B POLR3C POLR3D POLR3E POLR3F POLR3G POLR3H POLR3K PPP6C PQBP1 PRKD1 PRKDC PSPC1 PYCARD RBM14 RIGI RIOK3 RIPK2 RNF135 SAMHD1 SEC14L1 SERINC3 SETD2 SFPQ SIRT2 SLPI SMPDL3B STING1 SYK TBK1 TBKBP1 TICAM1 TICAM2 TLR3 TOLLIP TRIM13 TRIM14 TRIM25 TRIM26 TRIM29 TRIM38 TRIM4 TRIM56 UNC93B1 USP14 WRNIP1 XRCC5 XRCC6 ZBTB1

Column: JVI.00595-19-s0002.xlsx-Antiviral_Defense-Unnamed_1
Caption: Supplemental file 5
Genes (68): ABCF3 ADARB1 APOBEC3C APOBEC3G BECN1 BST2 CGAS CRCP DDIT4 DDX60 DNAJC3 DTX3L EIF2AK2 EIF2AK4 ELMOD2 EXOC1 FAM111A GBP1 GBP3 IFIH1 IFIT1 IFIT2 IFIT3 IFIT5 IFITM3 ILF3 IRF3 IRF5 IRF9 ISG15 ISG20 ITCH MAVS MX1 NCBP3 OAS1 OAS2 OAS3 PARP9 PCBP2 PLSCR1 PML POLR3A POLR3B POLR3C POLR3D POLR3E POLR3F POLR3G POLR3H POLR3K RIGI RIOK3 RNASEL SAMHD1 SERINC3 SETD2 SLFN11 STAT1 STAT2 TBK1 TICAM1 TRIM11 TRIM22 TRIM25 TRIM56 UNC93B1 ZC3H12A

Column: JVI.00595-19-s0004.xlsx-Exp1_-_RPTE_cells_upregulation-Unnamed_1
Caption: Supplemental file 5
Genes (118): ANLN APEX2 ASPM ATAD2 AURKA BARD1 BIRC5 BLM BUB1 BUB1B CASP8AP2 CCNA2 CCNB1 CCNB2 CCNE2 CDC20 CDC6 CDCA2 CDCA3 CDCA5 CDCA8 CDK2 CENPE CENPF CENPH CENPK CENPU CEP55 CHAF1A CHAF1B CKAP2 CKS1B CLK3 CLSPN DBF4 DLGAP5 DTL ECT2 ESCO2 EXO1 FANCB FANCD2 FANCI FBXO5 FIGNL1 FOXM1 GMNN GPATCH11 GTSE1 H1-1 H1-2 H1-4 H3C15 HELLS INCENP KIF11 KIF18A KIF18B KIF20A KIF20B KIF22 KIF23 KIF2C KIF4A KIFC1 KNL1 KNSTRN LIG1 MASTL MCM10 MCM8 MIS18A MIS18BP1 MKI67 MTBP NCAPG2 NCAPH2 NDC80 NPAT NUSAP1 PBK PCLAF PIMREG PLK1 POLA1 POLA2 PRC1 PRIM2 PTTG1 RACGAP1 RAD51AP1 RAD51C RAD54B RAD54L RRM2 SACK1D SASS6 SGO2 SKA1 SKA3 SLFN11 SPAG5 SPDL1 TACC3 TICRR TIMELESS TIPIN TK1 TONSL TOP2A TOPBP1 TP53 TPX2 UBE2C UBE2S UBE2T UVRAG ZWINT

Column: JVI.00595-19-s0004.xlsx-Exp1_-_RPTE_cell_downregulation-Unnamed_1
Caption: Supplemental file 5
Genes (74): A2M ABI3BP ACTN4 ADAT3 ADGRG1 AGFG2 ANGPTL4 ANTXR1 APOB APP C3 CCN2 CDHR1 CEACAM5 CERCAM CHRD CLEC18A CNBP CST3 ENPP5 EPHA1 FGB GDF15 GDF5 IGFBP5 ITGB1 ITM2B LRP10 LRP1B LTBP3 MDM2 MLPH MT1A MT1E MT1F MT1H MT1M MT1X MT2A OAF PCDHGB7 PDGFC PJA1 PJA2 PLAU PVR RNF10 RPAP2 SAA1 SALL1 SERPINA1 SLC39A14 SPARC SPON1 SPP1 SULF2 TFPI2 TGFBI TGFBR2 TIMP1 TNFRSF11B TNFRSF6B TNFSF10 TRIM29 TYRO3 VAV3 ZBTB6 ZFAND5 ZFAND6 ZMAT3 ZNF185 ZNF207 ZNF22 ZNF395

Column: JVI.00595-19-s0004.xlsx-Exp1_-_HU_cells_upregulation-Unnamed_1
Caption: Supplemental file 5
Genes (66): ANLN ATAD2 AURKA BIRC5 CCNA2 CCNB1 CCNB2 CCNE2 CDCA2 CDCA3 CDCA5 CDCA8 CDK2 CENPH CENPK CENPU CKAP2 CKS1B CLSPN DLGAP5 DTL ESCO2 EXO1 FOXM1 GMNN GTSE1 HELLS INCENP KIF11 KIF18A KIF18B KIF22 KIF23 KIF2C KIFC1 MAP4 MASTL MIS18A MKI67 PBK PCLAF PIMREG PRC1 PRKD3 RACGAP1 RAD1 RAD51AP1 RRM2 SACK1D SASS6 SGO2 SHCBP1 SKA1 SKA3 TACC3 TIMELESS TIPIN TK1 TOP2A TP53 TPX2 TTK UBE2C WEE1 WNK4 ZWINT

Column: JVI.00595-19-s0004.xlsx-Exp2_-_RPTE_cells_upregulation-Unnamed_1
Caption: Supplemental file 5
Genes (83): ANLN ATAD2 AURKB BARD1 BLM BUB1 CCNA2 CCNB1 CDC20 CDK1 CDK2 CENPF CENPH CEP55 CEP78 CHAF1A CHAF1B CHEK1 CIT CKAP2 CKS1B DLGAP5 DTL ECT2 FANCD2 FANCI FEN1 GINS1 GINS2 GINS4 GMNN HELLS HMMR INCENP KIF11 KIF14 KIF20B KIF23 KIF2C KIF4A KIFC1 LIG1 MAD2L1 MASTL MCM2 MCM3 MCM6 MCM8 MGMT MKI67 NCAPG NCAPH NDC80 NPAT NUF2 PBK PCLAF PLK1 POLA1 PRC1 PRIM1 RACGAP1 RAD51AP1 RBBP8 RFC3 RMI1 SASS6 SKA1 SKA3 SMARCAD1 SMC2 SMC4 SPC24 SPC25 SPDL1 TACC3 TIPIN TK1 TOP2A TP53 TPX2 TTK UBE2C
